Paper: PMC10713976
Gene lists read by software from the paper's tables and supplementary files (Rummagene). Names were converted to human gene symbols, whatever the organism studied; row order is not kept.

Column: 41467_2023_43909_MOESM5_ESM.xlsx-Sheet1-gene_sPRM
Caption: peptides and proteins selected by mRMR to a test set HCC-R (C2, N = **1**)  Supplementary Data 1
Genes (10): ITSN1, KIF2A, KRT7, NDUFC2, NMRAL1, PITPNA, RAPH1, UBA1, UBXN1, UGGT1
